Paper: PMC8834032
Source: Rummagene, which extracts columns of genes from supplementary tables. Genes are given as human symbols even where the study used another organism, and not in the table's order.

Column: cancers-14-00755.nxml--Target_mRNA
Caption: in activation of the MAPK1 signalling pathway [53]. Further PCa-relevant interactions are shown in **Table 1**  LncRNA: miRNA interactions in prostate cancer and their phenotypic implicationsYY1WntHMGB3AKT2CDK7MYO6/Bcl2CCNE1RET/ACSL4HMGA2JAG1KRAS/CORO1CAKAP12/ARWNT2BCyclinD1EGFRCCND1PRKD3HMGB1FGFR1Twist1SEPT2CD51CUL4BSND1SMURF1ITGB8Rap1AFBXW7ACTN4MEF2DCEMIPDCNVASH1ZIC5SCGB2A1FOXP4FKBP1ALEF1QKI-5EZH2MycSNAI2RUNX1Sprouty2TGF-b1/SmadRKIPAKT-mTORSARM1PI3K/AKTZEB2/CDH2cyclinD1/CDK4/6CDK6/FN1GATA6BRD8 ISO2FSCN1TRIM29/PYGO2MAPK1 signalingTGFB1
Genes (37): ACTN4 AKT2 CCND1 CCNE1 CDK7 CEMIP CUL4B DCN EGFR EZH2 FBXW7 FGFR1 FKBP1A FOXP4 FSCN1 GATA6 HMGA2 HMGB1 HMGB3 ITGAV ITGB8 JAG1 LEF1 MEF2D PEBP1 PRKD3 RUNX1 SARM1 SCGB2A1 SMURF1 SNAI2 SND1 TGFB1 VASH1 WNT2B YY1 ZIC5
